Paper: PMC3561356 (part 1 of 2)
Gene lists read by software from the paper's tables and supplementary files (Rummagene). Names were converted to human gene symbols, whatever the organism studied; row order is not kept.

Column: pone.0054543.s004.xls-T3_-_CD-Ensembl_ID
Caption: comparable gene changes in TNBS–colitis compared to CD and UC is available as supplementary **Table S2**  Concordant genes identified with Ensemble IDs, Gene Symbols and Gene Names with corresponding FC, p -value and False Discovery Rate (FDR) for TNBS, CD and UC, respectively. (XLS)  Click here for additional data file
Genes (298): A1CF ABCB1 ABCG2 ABR ACOT8 ACOX1 ACSL3 ACVR1 ACY3 ADA ADAM15 ADAM28 ADAMTS1 ADD3 ADM ADORA2B AFG3L2 ALDH1A1 ALDOC ALPL ANKRD22 ANO10 ANXA1 ANXA3 ANXA5 APH1B APOBEC1 ARF4 ARMCX3 ASRGL1 ASS1 ATP2A3 ATPAF1 AUH BKGD BMP3 BNIP3 BTBD3 C5orf15 CASP2 CAT CCL2 CCN2 CD38 CDS1 CES1 CES2 CHCHD10 CHPF2 CKAP4 CLDN15 CMBL CMTM6 CNST COG6 COL1A1 COL1A2 COL4A1 COPE COPG1 CPT1A CPZ CRELD2 CRYL1 CTSE CYBA DACT2 DAP DAPP1 DDX17 DNAJC3 DOCK1 DOLPP1 DUOXA2 DYNLT1 DYRK2 ECH1 EDN1 EMP1 ENTPD5 EPB41L3 EPHX2 ESPN ETFDH FADS1 FASTKD4 FCGRT FCN1 FDFT1 FGD6 FLRT3 FUT8 GALE GALNT5 GCH1 GCNT2 GFOD2 GJA4 GMPPB GNA15 GPCPD1 GPR180 GPR37 GRAMD2A GREM1 GTF2E2 GUCA2A HADH HADHA HADHB HID1 HMGCS2 HNRNPH3 HOXB6 HP1BP3 HSD17B11 HSD17B2 HSP90B1 HSPA4L HSPB3 HTRA1 IFI16 IFI30 IL1A IL33 IL33R IMPA2 INPP5J ISG20 ITGA5 KBTBD11 KCNMB1 KDELR3 KIFAP3 KLHL5 KMT2E LAMTOR4 LMAN1 LRRFIP2 LSS LXN LYN LZTR1 MANF MAOA MAP1LC3A MAP3K6 MCRIP2 MFSD2A MGST1 MIER1 MMP3 MORF4L2 MPST MTHFD2 MUC1 MYOF NAALADL1 NCKIPSD NEO1 NEURL2 NID1 NMNAT1 NPC1 NPC2 NR1H3 NR1H4 NR4A2 NR5A2 NSMF NT5DC2 NUCB2 NUDT14 OAF OLFML2B OSMR P3H1 P4HB PALLD PDHA1 PDK2 PDK4 PDLIM1 PDLIM7 PDPN PDZK1IP1 PFKL PFKP PHF13 PHF19 PHLDA1 PLA2G2A PLAAT3 PLAC8 PLAU PLCD1 PLLP PLS3 PMAIP1 PMM1 POLR2H POMGNT1 PPA1 PPARA PPARGC1B PRKCA PRKG2 PRR15 PSMB2 PSMD1 PSME4 PTGR1 PXMP2 RBKS REC8 RETSAT RNF145 RPP25 RRM2 S100A11 S100A8 SAT1 SCAP SCAPER SCD SDF4 SDHD SEC11C SEC61A1 SEL1L SEL1L3 SERP1 SFRP2 SLC15A1 SLC19A1 SLC25A10 SLC26A2 SLC2A6 SLC30A7 SLC35B1 SLC35G1 SLC39A5 SLC40A1 SLC50A1 SLC51A SLC51B SLC7A5 SLC9A2 SMOX SNX10 SPHK1 SPINK4 SPMIP6 SRM SSR2 SSR4 ST3GAL2 ST3GAL4 STARD4 STARD5 STAT3 SUCLG1 SULF2 TEP1 TFF1 TGM2 THBS2 THY1 TIMP1 TMED3 TMED9 TMEM141 TMEM165 TMEM171 TMEM263 TMT1A TMT1B TNS3 TP53INP1 TPSG1 TRAK2 TRIP11 TSPAN1 TST TTC17 TTC39B TUSC3 UGDH UNG USP2 VKORC1L1 WIPI1 ZFP3 ZMYND8 ZNF148 ZNF219 ZNF385B ZNF462

Column: pone.0054543.s004.xls-T3_-_CD-GeneSymbol
Genes (299): A1CF ABCB1 ABCG2 ABR ACOT8 ACOX1 ACSL3 ACVR1 ACY3 ADA ADAM15 ADAM28 ADAMTS1 ADD3 ADM ADORA2B AFG3L2 ALDH1A1 ALDOC ALPL ANKRD22 ANO10 ANXA1 ANXA3 ANXA5 APH1B APOBEC1 ARF4 ARMCX3 ASRGL1 ASS1 ATP2A3 ATPAF1 AUH BKGD BMP3 BNIP3 BTBD3 C5orf15 CASP2 CAT CCL2 CCN2 CD38 CDS1 CES1 CES2 CHCHD10 CHPF2 CKAP4 CLDN15 CMBL CMTM6 CNST COG6 COL1A1 COL1A2 COL4A1 COPE COPG1 CPT1A CPZ CRELD2 CRYL1 CTSE CYBA DACT2 DAP DAPP1 DDX17 DHRS11 DNAJC3 DOCK1 DOLPP1 DUOXA2 DYNLT1 DYRK2 ECH1 EDN1 EMP1 ENTPD5 EPB41L3 EPHX2 ESPN ETFDH FADS1 FASTKD4 FCGRT FCN1 FDFT1 FGD6 FLRT3 FUT8 GALE GALNT5 GCH1 GCNT2 GFOD2 GJA4 GMPPB GNA15 GPCPD1 GPR180 GPR37 GRAMD2A GREM1 GTF2E2 GUCA2A HADH HADHA HADHB HID1 HMGCS2 HNRNPH3 HOXB6 HOXB7 HP1BP3 HSD17B11 HSD17B2 HSP90B1 HSPA4L HSPB3 HTRA1 IFI16 IFI30 IL1A IL33 IL33R IMPA2 INPP5J ISG20 ITGA5 KBTBD11 KCNMB1 KDELR3 KIFAP3 KLHL5 KMT2E LAMTOR4 LMAN1 LRRFIP2 LSS LXN LYN LZTR1 MANF MAOA MAP1LC3A MAP3K6 MCRIP2 MFSD2A MGST1 MIER1 MMP3 MORF4L2 MPST MTHFD2 MUC1 MYOF NAALADL1 NCKIPSD NEO1 NEURL2 NID1 NMNAT1 NPC1 NPC2 NR1H3 NR1H4 NR4A2 NR5A2 NSMF NT5DC2 NUCB2 NUDT14 OAF OLFML2B OSMR P3H1 P4HB PALLD PDHA1 PDK2 PDK4 PDLIM1 PDLIM7 PDPN PDZK1IP1 PFKL PFKP PHF13 PHF19 PHLDA1 PLA2G2A PLAAT3 PLAC8 PLAU PLCD1 PLLP PLS3 PMAIP1 PMM1 POLR2H POMGNT1 PPA1 PPARA PPARGC1B PRKCA PRKG2 PRR15 PSMB2 PSMD1 PSME4 PTGR1 PXMP2 RBKS REC8 RETSAT RNF145 RPP25 RRM2 S100A11 S100A8 SAT1 SCAP SCAPER SCD SDF4 SDHD SEC11C SEC61A1 SEL1L SEL1L3 SERP1 SFRP2 SLC15A1 SLC19A1 SLC25A10 SLC26A2 SLC2A6 SLC30A7 SLC35B1 SLC35G1 SLC39A5 SLC40A1 SLC50A1 SLC51B SLC7A5 SLC9A2 SMOX SNX10 SPHK1 SPINK4 SPMIP6 SRM SSR2 SSR4 ST3GAL2 ST3GAL4 STARD4 STARD5 STAT3 SUCLG1 SULF2 TEP1 TFF1 TGM2 THBS2 THY1 TIMP1 TMED3 TMED9 TMEM141 TMEM165 TMEM171 TMEM263 TMT1A TMT1B TNS3 TP53INP1 TPSG1 TRAK2 TRIP11 TSPAN1 TST TTC17 TTC39B TUSC3 UGDH UNG USP2 VKORC1L1 WIPI1 ZFP3 ZMYND8 ZNF148 ZNF219 ZNF385B ZNF462

Column: pone.0054543.s004.xls-T7_-_CD-Ensembl_ID
Genes (252): A1CF ABCG2 ABR ACBD3 ACLY ACOX1 ACSL3 ACVR1 ACY3 ADA ADAM15 ADAM28 ADD3 ADORA2B AFG3L2 AK3 ALDH1A1 ALDH5A1 ANKRD22 ANO10 ANXA1 ANXA5 APH1B ARF4 ASRGL1 ATP2A3 ATPAF1 AUH BAG3 BATF3 BKGD BMP3 BTBD3 C4BPB CASP2 CAT CBR3 CD38 CDS1 CES2 CHCHD10 CKAP4 CLBA1 CLDN15 CMBL CMTM6 CNPPD1 CNST COL1A1 COL1A2 COL4A1 COPG1 CORO2A CPZ CRYL1 CTSE CYBA DACT2 DAP DAPP1 DEFA6 DPY19L1 DUOXA2 DYNLT1 DYRK2 ECH1 ECI2 EDN1 EMP1 ENTPD5 EPHX2 ESPN ETFDH FADS1 FAP FASTKD4 FGD6 FLRT3 FUT8 GALE GALNT5 GFOD2 GJA4 GMPPB GNA15 GPCPD1 GPR180 GPX8 GTF2E2 GUCA2A HADH HADHB HID1 HMGCS2 HNRNPH3 HOXB6 HSD17B11 HSD17B2 HSPA4L HSPB3 HTRA1 IFI30 IL11RA IL1B IL20RA INPP5J ITGA5 JAK2 KBTBD11 KCNMB1 KDELR3 KIFAP3 KLHL5 LAMTOR4 LAP3 LMAN1 LRRFIP2 MANF MAOA MAP3K6 MCRIP2 MFSD2A MGST1 MIER1 MORF4L2 MPST MS4A8 MTHFD2 MUC1 MYO1D MYOF MZB1 NAALADL1 NDRG1 NEO1 NEURL2 NID1 NOP53 NPC1 NPC2 NR1H3 NR1H4 NR4A2 NR5A2 NSMCE1 NSMF NT5DC2 NUCB2 NUDT14 OSMR P2RY13 P3H1 PALLD PDHA1 PDK2 PDK4 PDLIM7 PDZK1IP1 PFKL PHB2 PHF19 PLA2G2A PLAAT3 PLAC8 PLCD1 PLLP PLS3 POLR2H POMGNT1 PPA1 PPARA PPARGC1B PRKCA PRKG2 PRR15 PTGR1 PXMP2 RAB27A RAP2A RBKS RETSAT RNF145 RRM2 S100A11 SAT1 SCAP SCAPER SCD SDCBP SDHD SEC61A1 SEL1L SEL1L3 SERP1 SERPINB8 SFRP2 SLC15A1 SLC19A1 SLC25A10 SLC30A7 SLC35B1 SLC35G1 SLC39A5 SLC40A1 SLC50A1 SLC51A SLC51B SLC9A2 SLC9D1 SLPI SMOX SNX10 SPHK1 SPINK4 SPMIP6 SSR2 SSR4 ST3GAL2 ST6GALNAC1 STARD4 STAT3 STXBP5 SUCLG1 SULF2 TENT5A TENT5C TFF2 TGFA THBS2 THOP1 THY1 TIMP1 TMED3 TMED9 TMEM165 TMEM171 TMEM184B TMEM263 TMT1A TMT1B TNS3 TPSG1 TRIP11 TSPAN1 TST TTC17 TUSC3 UGDH VKORC1L1 WIPI1 ZNF385B ZNF462

Column: pone.0054543.s004.xls-T7_-_CD-GeneSymbol
Genes (253): A1CF ABCG2 ABR ACBD3 ACLY ACOX1 ACSL3 ACVR1 ACY3 ADA ADAM15 ADAM28 ADD3 ADORA2B AFG3L2 AK3 ALDH1A1 ALDH5A1 ANKRD22 ANO10 ANXA1 ANXA5 APH1B ARF4 ASRGL1 ATP2A3 ATPAF1 AUH BAG3 BATF3 BKGD BMP3 BTBD3 C4BPB CASP2 CAT CBR3 CD38 CDS1 CES2 CHCHD10 CKAP4 CLBA1 CLDN15 CMBL CMTM6 CNPPD1 CNST COL1A1 COL1A2 COL4A1 COPG1 CORO2A CPZ CRYL1 CTSE CYBA DACT2 DAP DAPP1 DEFA6 DHRS11 DPY19L1 DUOXA2 DYNLT1 DYRK2 ECH1 ECI2 EDN1 EMP1 ENTPD5 EPHX2 ESPN ETFDH FADS1 FAP FASTKD4 FGD6 FLRT3 FUT8 GALE GALNT5 GFOD2 GJA4 GMPPB GNA15 GPCPD1 GPR180 GPX8 GTF2E2 GUCA2A HADH HADHB HID1 HMGCS2 HNRNPH3 HOXB6 HOXB7 HSD17B11 HSD17B2 HSPA4L HSPB3 HTRA1 IFI30 IL11RA IL1B IL20RA INPP5J ITGA5 JAK2 KBTBD11 KCNMB1 KDELR3 KIFAP3 KLHL5 LAMTOR4 LAP3 LMAN1 LRRFIP2 MANF MAOA MAP3K6 MCRIP2 MFSD2A MGST1 MIER1 MORF4L2 MPST MS4A8 MTHFD2 MUC1 MYO1D MYOF NAALADL1 NDRG1 NEO1 NEURL2 NID1 NOP53 NPC1 NPC2 NR1H3 NR1H4 NR4A2 NR5A2 NSMCE1 NSMF NT5DC2 NUCB2 NUDT14 OSMR P2RY13 P3H1 PALLD PDHA1 PDK2 PDK4 PDLIM7 PDZK1IP1 PFKL PHB2 PHF19 PLA2G2A PLAAT3 PLAC8 PLCD1 PLLP PLS3 POLR2H POMGNT1 PPA1 PPARA PPARGC1B PRAG1 PRKCA PRKG2 PRR15 PTGR1 PXMP2 RAB27A RAP2A RBKS RETSAT RNF145 RRM2 S100A11 SAT1 SCAP SCAPER SCD SDCBP SDHD SEC61A1 SEL1L SEL1L3 SERP1 SERPINB8 SFRP2 SLC15A1 SLC19A1 SLC25A10 SLC30A7 SLC35B1 SLC35G1 SLC39A5 SLC40A1 SLC50A1 SLC51B SLC9A2 SLC9D1 SLPI SMOX SNX10 SPHK1 SPINK4 SPMIP6 SSR2 SSR4 ST3GAL2 ST6GALNAC1 STARD4 STAT3 STXBP5 SUCLG1 SULF2 TENT5A TENT5C TFF2 TGFA THBS2 THOP1 THY1 TIMP1 TMED3 TMED9 TMEM165 TMEM171 TMEM184B TMEM263 TMT1A TMT1B TNS3 TPSG1 TRIP11 TSPAN1 TST TTC17 TUSC3 UGDH VKORC1L1 WIPI1 ZNF385B ZNF462

Column: pone.0054543.s004.xls-T12_-_CD-Ensembl_ID
Genes (229): ABCB1 ABCG2 ABR ACBD3 ACLY ACOT8 ACOX1 ACSL3 ACVR1 ACY3 ADA ADAM15 ADAM28 ADD3 ADORA2B AFG3L2 AGRN AKR1B15 ALDH1A1 ANKRD22 ANO10 ANXA1 ANXA5 APH1B ARF4 ARMCX3 ASRGL1 ATP2A3 AUH BAG3 BKGD BMP3 BPNT1 BTBD3 CADPS2 CASP2 CAT CBR3 CD38 CDCA7 CDS1 CEBPA CES2 CFAP36 CHCHD10 CHPF CHPF2 CKAP4 CLBA1 CLDN15 CMBL COL1A1 COL1A2 COL4A1 COPG1 CORO2A CRYL1 CTSE CYBA DACT2 DAP DIAPH2 DOLPP1 DUOXA2 DYNLT1 DYRK2 ECH1 EMP1 ENTPD5 EPHA4 ESPN FADS1 FAP FASTKD4 FCGRT FLRT3 FUT8 GCLM GCNT2 GFOD2 GJA4 GLCCI1 GMPPB GOLGA5 GOLT1A GPCPD1 GPR180 GREM1 GTF2E2 GUCA2A HADH HADHA HADHB HID1 HMGCS2 HNRNPH3 HOXB6 HSD17B11 HSD17B2 HSPA4L HSPB3 HTRA1 IFI30 IL33 ITGA5 KBTBD11 KCNMB1 KDELR3 KIFAP3 KLHL5 LAMTOR4 LAP3 LMAN1 LRRFIP2 MAN2B1 MAOA MAP3K6 MCRIP2 MGST1 MIER1 MMP3 MORF4L2 MPST MUC1 MYO1D MYOF NCKIPSD NDRG1 NEO1 NID1 NPC1 NPC2 NR1H3 NR1H4 NR4A2 NR5A2 NSMCE1 NSMF NUDT14 OLFML2B OSM P4HB PALLD PDHA1 PDK2 PDK4 PDLIM7 PDZK1IP1 PFKL PGM1 PHB2 PLAAT3 PLCD1 PLLP PLS3 PMM1 POLR2H POMGNT1 PPA1 PPARA PPP4R1 PRKCA PRKG2 PRR15 PTGR1 PUS7 PXMP2 RBKS RETSAT RNF145 RPP25 S100A11 SAT1 SCAP SCAPER SCD SDHD SEL1L3 SERPINB8 SFRP2 SLC15A1 SLC19A1 SLC25A10 SLC26A2 SLC30A7 SLC35G1 SLC40A1 SLC51A SLC51B SLC9A2 SLC9D1 SLPI SPINK5 SPMIP6 SSR2 ST3GAL2 ST6GALNAC1 STARD4 STARD5 STAT3 STXBP5 SUCLG1 TENT5A TENT5C TGFA TGM2 THOP1 THY1 TIMP1 TMED9 TMEM165 TMEM171 TMEM263 TMT1A TMT1B TNS3 TP53INP1 TRAK2 TSPAN1 TST TTC17 TTC39B TUSC3 UGDH USP2 VAT1 VKORC1L1 WDR44 WIPI1

Column: pone.0054543.s004.xls-T12_-_CD-GeneSymbol
Genes (231): ABCB1 ABCG2 ABR ACBD3 ACLY ACOT8 ACOX1 ACSL3 ACVR1 ACY3 ADA ADAM15 ADAM28 ADD3 ADORA2B AFG3L2 AGRN AKR1B15 ALDH1A1 ANKRD22 ANO10 ANXA1 ANXA5 APH1B ARF4 ARMCX3 ASRGL1 ATP2A3 AUH BAG3 BKGD BMP3 BPNT1 BTBD3 CADPS2 CASP2 CAT CBR3 CD38 CDCA7 CDS1 CEBPA CES2 CFAP36 CHCHD10 CHPF CHPF2 CKAP4 CLBA1 CLDN15 CMBL COL1A1 COL1A2 COL4A1 COPG1 CORO2A CRYL1 CTSE CYBA DACT2 DAP DHRS11 DIAPH2 DOLPP1 DUOXA2 DYNLT1 DYRK2 ECH1 EMP1 ENTPD5 EPHA4 ESPN FADS1 FAP FASTKD4 FCGRT FLRT3 FUT8 GCLM GCNT2 GFOD2 GJA4 GLCCI1 GMPPB GOLGA5 GOLT1A GPCPD1 GPR180 GREM1 GTF2E2 GUCA2A HADH HADHA HADHB HID1 HMGCS2 HNRNPH3 HOXB6 HOXB7 HSD17B11 HSD17B2 HSPA4L HSPB3 HTRA1 IFI30 IL33 ITGA5 KBTBD11 KCNMB1 KDELR3 KIFAP3 KLHL5 LAMTOR4 LAP3 LMAN1 LRRFIP2 MAN2B1 MAOA MAP3K6 MCRIP2 MGST1 MIER1 MMP3 MORF4L2 MPST MUC1 MYO1D MYOF NCKIPSD NDRG1 NEO1 NID1 NPC1 NPC2 NR1H3 NR1H4 NR4A2 NR5A2 NSMCE1 NSMF NUDT14 OLFML2B OSM P4HB PALLD PDHA1 PDK2 PDK4 PDLIM7 PDZK1IP1 PFKL PGM1 PHB2 PLAAT3 PLCD1 PLLP PLS3 PMM1 POLR2H POMGNT1 PPA1 PPARA PPP4R1 PRAG1 PRKCA PRKG2 PRR15 PTGR1 PUS7 PXMP2 RBKS RETSAT RNF145 RPP25 S100A11 SAT1 SCAP SCAPER SCD SDHD SEL1L3 SERPINB8 SFRP2 SLC15A1 SLC19A1 SLC25A10 SLC26A2 SLC30A7 SLC35G1 SLC40A1 SLC51B SLC9A2 SLC9D1 SLPI SPINK5 SPMIP6 SSR2 ST3GAL2 ST6GALNAC1 STARD4 STARD5 STAT3 STXBP5 SUCLG1 TENT5A TENT5C TGFA TGM2 THOP1 THY1 TIMP1 TMED9 TMEM165 TMEM171 TMEM263 TMT1A TMT1B TNS3 TP53INP1 TRAK2 TSPAN1 TST TTC17 TTC39B TUSC3 UGDH USP2 VAT1 VKORC1L1 WDR44 WIPI1

Column: pone.0054543.s004.xls-T3_-_UC-Ensembl_ID
Genes (763): A1CF AAMDC AARS1 ABCA2 ABCB1 ABCG2 ABHD14B ABR ACAA1 ACADM ACADVL ACOT13 ACOT7 ACOT8 ACOX1 ACSL3 ACTR3 ACVR1 ACVR1B ACVR1C ACY3 ADA ADAM15 ADAM28 ADAMTS1 ADAMTS5 ADAMTS9 ADCY4 ADCY6 ADCY9 ADD3 ADGRL2 ADM ADORA2B ADSS2 ADTRP AFG3L2 AGFG2 AKAP1 AKR1A1 ALDH1A1 ALDH3A2 ALG5 ALPL AMACR ANGPT2 ANGPTL4 ANKMY2 ANKRD22 ANKRD9 ANO10 ANXA1 ANXA2 ANXA3 ANXA5 AOC1 AP1AR AP1G2 AP5M1 APBB3 APH1B APLNR APOBEC1 APOBEC3H ARF4 ARHGAP27 ARHGAP32 ARMCX3 ARPC1B ARSJ ARV1 ASRGL1 ASS1 ATG7 ATG9A ATOSB ATPAF1 ATRN AUH AXIN1 BBS2 BCL2L2 BCS1L BGN BHLHE40 BKGD BMP3 BNIP3 BPNT2 BTBD3 BTD BUB1 BZW1 C1GALT1 C1QTNF1 C1orf115 C1orf35 C5orf15 CA1 CA2 CACNB3 CALR CAMK2N1 CASP2 CAT CAV2 CAVIN3 CBFB CBR4 CC2D1A CCDC88B CCL2 CCN2 CCNT2 CD248 CD38 CD40 CD86 CDC14A CDC50A CDHR1 CDHR5 CDK1 CDS1 CDX2 CEP152 CEP55 CES2 CETN2 CFP CFTR CHCHD10 CHDH CHPF2 CISD1 CITED2 CKAP4 CKS2 CLCN2 CLDN15 CLDN8 CLEC1A CLIC4 CLIP1 CLIP2 CLN3 CLRN3 CLUH CMBL CMTM6 CNST COA3 COBL COL12A1 COL14A1 COL15A1 COL18A1 COL1A1 COL1A2 COL4A1 COL5A1 COL5A2 COL7A1 COL8A1 COX10 CPNE8 CPT1A CPZ CRBN CRELD2 CRYBG2 CRYL1 CSAD CTDSPL CTH CTHRC1 CTSC CTSE CXCL16 CYBA CYP27A1 DACT2 DAP DAPP1 DBP DBT DCUN1D5 DDOST DES DGCR2 DGKA DHX35 DNAJC3 DOCK1 DOCK11 DOLPP1 DSE DUOXA2 DYRK2 ECH1 ECI1 EDN1 EDN2 EEF1AKMT1 EFNB1 EGLN1 EIF4EBP2 EIF4G3 EMC6 EMP1 EMP3 ENGASE ENTPD5 EPB41L3 EPHX2 EPN1 EPS8L3 ERBB2 ERCC6L ERGIC2 ERRFI1 ESAM ESPN ETFDH ETHE1 F2RL2 FADS1 FAH FAHD1 FAM234A FAM3A FANCB FARP2 FASTKD1 FASTKD4 FBP1 FBXL6 FBXO31 FBXW5 FCGRT FCN1 FDPS FERMT2 FERMT3 FHL2 FICD FLNC FOXO4 FRYL FSAF1 FSTL1 FUT8 FZD5 G0S2 G6PD GALC GALE GALM GALNT5 GARS1 GCNT2 GDPD2 GFOD2 GFPT2 GGT6 GJA1 GJA4 GLA GMFG GMPPB GNA11 GNA15 GNAI2 GORASP2 GPATCH1 GPCPD1 GPR180 GPR37 GPR4 GPRC5A GPS2 GPT GPX7 GRAMD1C GRAMD2A GRB7 GREM1 GSTK1 GSTM4 GTF2E2 GTF3C5 GUCA2A GUCY2C H2AZ1 HACL2 HADH HADHA HADHB HEBP2 HID1 HIGD1A HM13 HMGCS2 HNRNPA3 HNRNPH3 HOXB6 HP1BP3 HPGD HSD17B11 HSD17B2 HSP90B1 HSPA13 HSPA4L HSPB3 HTRA1 HTRA4 HYAL2 IFI16 IFI30 IGFBP7 IGSF3 IKBIP IL17RB IL1A IL1RN IL33 IL33R ILF3 IMPA2 INPP5J ISG20 ITGA1 ITGA5 ITGA6 ITGA9 IVD KANSL3 KAT14 KBTBD11 KCNMB1 KCTD13 KDELR3 KDF1 KDM4C KHDC4 KIFAP3 KIFC2 KLHL29 KLHL5 KMT2E KRTCAP2 KTN1 LAMC2 LAMTOR4 LDLR LGALS1 LMAN1 LNX1 LOX LRP11 LRP5 LRRC8C LRRFIP2 LRWD1 LUM LYN LZTR1 MACROD1 MAGED2 MAN2C1 MANF MAOA MAP1LC3A MAP3K6 MARVELD2 MCRIP2 METTL25B MFGE8 MFSD2A MGAT4A MGLL MGST1 MIER1 MIF MMACHC MMP3 MORF4L2 MPPE1 MPST MRPL34 MSN MTA1 MTHFD2 MTM1 MUC1 MUTYH MYH10 MYH14 MYLIP MYO1A MYOF MYORG NAALADL1 NABP1 NADSYN1 NCDN NCKIPSD NCOA5 NDC80 NDEL1 NDUFA10 NDUFB2 NEDD4L NEURL2 NFIX NGEF NID1 NISCH NME1 NMNAT1 NMU NNMT NOS3 NPC1 NPC2 NPHP3 NR1H4 NR1I2 NR3C2 NR4A2 NR5A2 NSDHL NSMF NT5DC2 NTPCR NUAK2 NUCB2 NUDT14 NUDT5 NXPE1 OAF OAT OCRL OLFML2B OPTN OSMR OTC OVOL1 OVOL2 OXSR1 P3H1 P4HB PADI4 PALLD PAN3 PANK1 PBLD PCK1 PCK2 PCOLCE PDHA1 PDIA4 PDK2 PDK4 PDLIM1 PDLIM7 PDP1 PDPN PDZK1 PDZK1IP1 PEA15 PECR PFKL PFKP PGAP4 PHF13 PHF19 PHF5A PHLDA1 PHLDA2 PHLDB1 PHOSPHO2 PIGK PKP2 PLA2G2A PLAAT3 PLAC8 PLAU PLCB4 PLCD1 PLCL2 PLLP PLPP3 PLS3 PLSCR3 PMAIP1 PMM1 PNP PNPLA4 POLA2 POLR2H POLRMT POMT2 PON3 PPA1 PPARA PPARG PPARGC1B PPFIBP2 PPIB PPIL1 PPP1R16A PRDX6 PRKCA PRKCZ PRKG2 PRNP PROM1 PRR15 PRR5L PRRG2 PSMB2 PSMD1 PSME4 PTAFR PTGES PTGR1 PTPN12 PTPN21 PTPRR PXMP2 RAB13 RAB17 RAB24 RAB3IP RAB5IF RAC2 RAMP3 RANBP10 RAP1B RASGRP3 RASIP1 RBKS RBM5 RBMS1 REC8 RETREG2 RETSAT REV1 REXO1 RGS11 RGS19 RHOJ RHOT2 RIMKLA RITA1 RND1 RNF128 RNF145 RNLS RPN2 RPP25 RPS6KA5 RRAS RRM2 RUNX1 RXRA S100A11 S100A13 S100A3 S100A4 S100A8 S1PR4 SAC3D1 SAMM50 SAR1A SAT1 SCAP SCAPER SCD SCIN SDF2L1 SDHB SDHD SEC11C SEC22A SEC24A SEC61A1 SEC61B SEL1L SEL1L3 SELENBP1 SELP SEMA4A SENP6 SERP1 SERPINA3 SESN1 SFRP2 SHTN1 SIDT2 SIN3A SIPA1 SIRT5 SLC15A1 SLC16A3 SLC19A1 SLC25A10 SLC25A24 SLC26A2 SLC26A3 SLC2A6 SLC30A7 SLC35B1 SLC35G1 SLC39A5 SLC39A6 SLC40A1 SLC44A1 SLC4A4 SLC50A1 SLC51A SLC51B SLC67A1 SLC7A5 SLC9A1 SLC9A2 SMAD7 SMAP2 SMOX SMPD1 SNRNP200 SNX10 SOX18 SPATS2 SPEN SPHK1 SPINK4 SPINT1 SPIRE1 SPIRE2 SPMIP6 SPP1 SQLE SRD5A1 SRD5A3 SRM SSR2 SSR4 ST3GAL2 ST3GAL4 STARD4 STARD5 STAT3 STOM STRADB SUCLG1 SULF2 SYNCRIP SYTL1 TACC2 TACSTD2 TAGLN TBC1D9B TC2N TCEA3 TCEAL8 TEF TEP1 TFF1 TFG TGM2 THBS2 THY1 TIMP1 TIMP2 TLE2 TLE5 TLK2 TM4SF1 TMED3 TMED9 TMEM134 TMEM141 TMEM165 TMEM171 TMEM177 TMEM184A TMEM192 TMEM208 TMEM263 TMEM39A TMEM54 TMEM59 TMEM80 TMEM98 TMIGD1 TMPRSS4 TMT1A TMT1B TNFAIP8 TNFRSF12A TNS3 TP53INP1 TRAK2 TRIM3 TRIP12 TRIP13 TRPM4 TRPV2 TSC22D3 TSLIG3A TSPAN13 TSPAN18 TST TSTD2 TTC17 TUBA1A TUBAL3 TUBB6 TUSC3 TXNDC5 TYSND1 UAP1L1 UBN2 UBQLN1 UCP2 UGDH UGT2B11 UGT8 UNC13D UNC5B UNG UQCRC1 USH1C USO1 USP2 USP30 VDR VEGFC VIM VKORC1L1 VPS13A VPS26C VSIG1 VWF WNK4 YARS1 YIF1B YIPF5 ZBTB48 ZCCHC8 ZDHHC23 ZFP3 ZNF219 ZNF23 ZNF235 ZNF341 ZNF358 ZNF385B ZNF462 ZNF768 ZRANB2

Column: pone.0054543.s004.xls-T3_-_UC-GeneSymbol
Genes (760): A1CF AAMDC AARS1 ABCA2 ABCB1 ABCG2 ABHD14B ABR ACAA1 ACADM ACADVL ACOT13 ACOT7 ACOT8 ACOX1 ACSL3 ACTR3 ACVR1 ACVR1B ACVR1C ACY3 ADA ADAM15 ADAM28 ADAMTS1 ADAMTS5 ADAMTS9 ADCY4 ADCY6 ADCY9 ADD3 ADGRL2 ADM ADORA2B ADSS2 ADTRP AFG3L2 AGFG2 AKAP1 AKR1A1 ALDH1A1 ALDH3A2 ALG5 ALPL AMACR ANGPT2 ANGPTL4 ANKMY2 ANKRD22 ANKRD9 ANO10 ANXA1 ANXA2 ANXA3 ANXA5 AP1AR AP1G2 AP5M1 APBB3 APH1B APLNR APOBEC1 APOBEC3H ARF4 ARHGAP27 ARHGAP32 ARMCX3 ARPC1B ARSJ ARV1 ASRGL1 ASS1 ATG7 ATG9A ATOSB ATPAF1 ATRN AUH AXIN1 BBS2 BCL2L2 BCS1L BGN BHLHE40 BKGD BMP3 BNIP3 BPNT2 BTBD3 BTD BUB1 BZW1 C1GALT1 C1QTNF1 C1orf115 C1orf35 C5orf15 CA1 CA2 CACNB3 CALR CAMK2N1 CASP2 CAT CAV2 CAVIN3 CBFB CBR4 CC2D1A CCDC88B CCL2 CCN2 CCNT2 CD248 CD38 CD40 CD86 CDC14A CDC50A CDHR1 CDHR5 CDK1 CDS1 CDX2 CEP152 CEP55 CES2 CETN2 CFP CFTR CHCHD10 CHDH CHPF2 CISD1 CITED2 CKAP4 CKS2 CLCN2 CLDN15 CLDN8 CLEC1A CLIC4 CLIP1 CLIP2 CLN3 CLRN3 CMBL CMTM6 CNST COA3 COBL COL12A1 COL14A1 COL15A1 COL18A1 COL1A1 COL1A2 COL4A1 COL5A1 COL5A2 COL7A1 COL8A1 COX10 CPNE8 CPT1A CPZ CRBN CRELD2 CRYBG2 CRYL1 CSAD CTDSPL CTH CTHRC1 CTSC CTSE CXCL16 CYBA CYP27A1 DACT2 DAP DAPP1 DBP DBT DCUN1D5 DDOST DES DGCR2 DGKA DHRS11 DHX35 DNAJC3 DOCK1 DOCK11 DOLPP1 DSE DUOXA2 DYRK2 ECH1 ECI1 EDN1 EDN2 EEF1AKMT1 EFNB1 EGLN1 EIF4EBP2 EIF4G3 EMC6 EMP1 EMP3 ENGASE ENTPD5 EPB41L3 EPHX2 EPN1 EPS8L3 ERBB2 ERCC6L ERGIC2 ERRFI1 ESAM ESPN ETFDH ETHE1 F2RL2 FADS1 FAH FAHD1 FAM234A FAM3A FANCB FARP2 FASTKD1 FASTKD4 FBP1 FBXL6 FBXO31 FBXW5 FCGRT FCN1 FDPS FERMT2 FERMT3 FHL2 FICD FLNC FOXO4 FRYL FSAF1 FSTL1 FUT8 FZD5 G0S2 G6PD GALC GALE GALM GALNT5 GCNT2 GDPD2 GFOD2 GFPT2 GGT6 GJA1 GJA4 GLA GMFG GMPPB GNA11 GNA15 GNAI2 GORASP2 GPATCH1 GPCPD1 GPR180 GPR37 GPR4 GPRC5A GPS2 GPT GPX7 GRAMD1C GRAMD2A GRB7 GREM1 GSTK1 GSTM4 GTF2E2 GTF3C5 GUCA2A GUCY2C H2AZ1 HACL2 HADH HADHA HADHB HEBP2 HID1 HIGD1A HM13 HMGCS2 HNRNPA3 HNRNPH3 HOXB6 HOXB7 HP1BP3 HPGD HSD17B11 HSD17B2 HSP90B1 HSPA13 HSPA4L HSPB3 HTRA1 HTRA4 HYAL2 IFI16 IFI30 IGFBP7 IGSF3 IKBIP IL17RB IL1A IL1RN IL33 IL33R ILF3 IMPA2 INPP5J ISG20 ITGA1 ITGA5 ITGA6 ITGA9 IVD KANSL3 KBTBD11 KCNMB1 KCTD13 KDELR3 KDF1 KDM4C KHDC4 KIFAP3 KIFC2 KLHL29 KLHL5 KMT2E KRTCAP2 KTN1 LAMC2 LAMTOR4 LDLR LGALS1 LMAN1 LNX1 LOX LRP11 LRP5 LRRC8C LRRFIP2 LRWD1 LUM LYN LZTR1 MACROD1 MAGED2 MAN2C1 MANF MAOA MAP1LC3A MAP3K6 MARVELD2 MCRIP2 METTL25B MFGE8 MFSD2A MGAT4A MGLL MGST1 MIER1 MIF MMACHC MMP3 MORF4L2 MPPE1 MPST MRPL34 MSN MTA1 MTHFD2 MTM1 MUC1 MUTYH MYH10 MYH14 MYLIP MYO1A MYOF MYORG NAALADL1 NABP1 NADSYN1 NCDN NCKIPSD NCOA5 NDC80 NDEL1 NDUFA10 NDUFB2 NEDD4L NEURL2 NFIX NGEF NID1 NISCH NME1 NMNAT1 NMU NNMT NOS3 NPC1 NPC2 NPHP3 NR1H4 NR1I2 NR3C2 NR4A2 NR5A2 NSDHL NSMF NT5DC2 NTPCR NUAK2 NUCB2 NUDT14 NUDT5 NXPE1 OAF OAT OCRL OLFML2B OPTN OSMR OTC OVOL1 OVOL2 OXSR1 P3H1 P4HB PADI4 PALLD PAN3 PANK1 PBLD PCK1 PCK2 PCOLCE PDHA1 PDIA4 PDK2 PDK4 PDLIM1 PDLIM7 PDP1 PDPN PDZK1 PDZK1IP1 PEA15 PECR PFKL PFKP PGAP4 PHF13 PHF19 PHF5A PHLDA1 PHLDA2 PHLDB1 PHOSPHO2 PIGK PKP2 PLA2G2A PLAAT3 PLAC8 PLAU PLCB4 PLCD1 PLCL2 PLLP PLPP3 PLS3 PLSCR3 PMAIP1 PMM1 PNP PNPLA4 POLA2 POLR2H POLRMT POMT2 PON3 PPA1 PPARA PPARG PPARGC1B PPFIBP2 PPIB PPIL1 PPP1R16A PRDX6 PRKCA PRKCZ PRKG2 PRNP PROM1 PRR15 PRR5L PRRG2 PSMB2 PSMD1 PSME4 PTAFR PTGES PTGR1 PTPN12 PTPN21 PTPRR PXMP2 RAB13 RAB17 RAB24 RAB3IP RAB5IF RAC2 RAMP3 RANBP10 RAP1B RASGRP3 RASIP1 RBKS RBM5 RBMS1 REC8 RETREG2 RETSAT REV1 REXO1 RGS11 RGS19 RHOJ RHOT2 RIMKLA RITA1 RND1 RNF128 RNF145 RNLS RPN2 RPP25 RPS6KA5 RRAS RRM2 RUNX1 RXRA S100A11 S100A13 S100A3 S100A4 S100A8 S1PR4 SAC3D1 SAMM50 SAR1A SAT1 SCAP SCAPER SCD SCIN SDF2L1 SDHB SDHD SEC11C SEC22A SEC24A SEC61A1 SEC61B SEL1L SEL1L3 SELENBP1 SELP SEMA4A SENP6 SERP1 SERPINA3 SESN1 SFRP2 SHTN1 SIDT2 SIN3A SIPA1 SIRT5 SLC15A1 SLC16A3 SLC19A1 SLC25A10 SLC25A24 SLC26A2 SLC26A3 SLC2A6 SLC30A7 SLC35B1 SLC35G1 SLC39A5 SLC39A6 SLC40A1 SLC44A1 SLC4A4 SLC50A1 SLC51B SLC67A1 SLC7A5 SLC9A1 SLC9A2 SMAD7 SMAP2 SMOX SMPD1 SNRNP200 SNX10 SOX18 SPATS2 SPEN SPHK1 SPINK4 SPINT1 SPIRE1 SPIRE2 SPMIP6 SPP1 SQLE SRD5A1 SRD5A3 SRM SSR2 SSR4 ST3GAL2 ST3GAL4 STARD4 STARD5 STAT3 STOM STRADB SUCLG1 SULF2 SYNCRIP SYTL1 TACC2 TACSTD2 TAGLN TBC1D9B TC2N TCEA3 TCEAL8 TEF TEP1 TFF1 TFG TGM2 THBS2 THY1 TIMP1 TIMP2 TLE2 TLE5 TLK2 TM4SF1 TMED3 TMED9 TMEM134 TMEM141 TMEM165 TMEM171 TMEM177 TMEM184A TMEM192 TMEM208 TMEM263 TMEM39A TMEM54 TMEM59 TMEM80 TMEM98 TMIGD1 TMPRSS4 TMT1A TMT1B TNFAIP8 TNFRSF12A TNS3 TP53INP1 TRAK2 TRIM3 TRIP12 TRIP13 TRPM4 TRPV2 TSC22D3 TSLIG3A TSPAN13 TSPAN18 TST TSTD2 TTC17 TUBA1A TUBAL3 TUBB6 TUSC3 TXNDC5 TYSND1 UAP1L1 UBN2 UBQLN1 UCP2 UGDH UGT2B11 UGT8 UNC13D UNC5B UNG UQCRC1 USH1C USO1 USP2 USP30 VDR VEGFC VIM VKORC1L1 VPS13A VPS26C VSIG1 VWF WNK4 YARS1 YIF1B YIPF5 ZBTB48 ZCCHC8 ZDHHC23 ZFP3 ZNF219 ZNF23 ZNF235 ZNF341 ZNF358 ZNF385B ZNF462 ZNF768 ZRANB2
